Paper: PMC11945793
Gene lists read by software from the paper's tables and supplementary files (Rummagene). Names were converted to human gene symbols, whatever the organism studied; row order is not kept.

Column: viruses-17-00297.nxml-Table_2-Statistically_Significant_Biomarkers
Genes (12): CXCL11, IL6, CCL4, IL2, IL4, IL5, CSF2, IL7, IL18, IL13, IL15, IL10

Column: viruses-17-00297.nxml-Table_3-Unnamed_0
Genes (8): IL6, IL13, CXCL8, IL7, IL2, IL21, IL4, CSF2
